Paper: PMC7068598
Source: Rummagene, which extracts columns of genes from supplementary tables. Genes are given as human symbols even where the study used another organism, and not in the table's order.

Column: fphar-11-00198.nxml--Markers
Caption: years, researchers have found a variety of markers that are expressed by CSCs (see **Table 1**)  Different markers associated with CSCs in HCCEpCAMCalcium channel α2δ1CD133CD90CD24K19CD44
Genes (5): KRT19 PROM1 CD24 CD44 THY1
